Paper: PMC9904426
Source: Rummagene, which extracts columns of genes from supplementary tables. Genes are given as human symbols even where the study used another organism, and not in the table's order.

Column: v1.xml-Table_1-Gene_Name
Genes (16): AKT1, AKT2, ATF3, BECN1, CASP3, MAPK1, MAPK3, MAPK8, NLRP3, PIK3C3, PINK1, RHEB, SQSTM1, SRXN1, TP53, TXNRD1
